Gene lists read by software from the paper's tables and supplementary files (Rummagene). Names were converted to human gene symbols, whatever the organism studied; row order is not kept.

Genes (18): FAM13A TCF7L2 ARL15 TET2 IRS1 GRB14 BLTP3A MAP3K19 HIP1 PPARG LYPLAL1 PDGFC PEPD PPP1R3B RSPO3 IGF1 ANKRD55 GCKR
Column: 13058_2018_1026_MOESM1_ESM.docx-9-Unnamed_3
Caption: insulin therapy and MD were analyzed in a matched cohort design including all insulin-treated T**1**  Table S1. Prescriptions of insulin and insulin analogs dispensed in the year prior to study entry in T1D and T2D patients. Table S2. Prescriptions of glucose-lowering medication dispensed in the year prior to study entry in T2D patients not receiving insulin therapy. Table S3. Single-nucleotide polymorphisms included in the insulin genetic score. Table S4. Descriptive characteristics of insulin-treated T2D patients and non-insulin-treated T2D patients. Table S5. Geometric means and percentage differences of volumetric mammographic density comparing glargine insulin users to non-glargine insulin users (case only analyes). Table S6. Geometric means and percentage differences of volumetric mammographic density comparing insulin-treated T2D patients to non-insulin treated T2D patients. Table S7. Geometric means and percentage differences of volumetric mammographic density comparing insulin-treated T1D and T2D patients to age-matched individuals without diabetes by insulin treatment duration. Table S8. Geometric means and percentage differences of volumetric mammographic density by treatment duration in insulin-treated T1D patients (case only analyses). Table S9. Associations of fasting insulin single nucleotide polymorphisms with volumetric mammographic density. (DOCX 88 kb)

Paper: PMC6085687
